Gene lists read by software from the paper's tables and supplementary files (Rummagene). Names were converted to human gene symbols, whatever the organism studied; row order is not kept.

Genes (7): RYR2, TGFBR2, OTC, DSG2, MSH2, ACTC1, WT1
Column: 12883_2025_4354_MOESM8_ESM.pdf-11-PALB2

Genes (7): TMEM43, MSH6, TNNC1, PCSK9, SCN5A, DSP, APC
Column: 12883_2025_4354_MOESM8_ESM.pdf-11-RPE65

Genes (7): APOB, PKP2, SDHB, FBN1, RBM20, TNNI3, MUTYH
Column: 12883_2025_4354_MOESM8_ESM.pdf-11-TMEM127

Genes (7): MYBPC3, BAG3, SDHC, TNNT2, PMS2, ATP7B, GLA
Column: 12883_2025_4354_MOESM8_ESM.pdf-11-TRDN

Genes (7): SDHD, TP53, BRCA1, DES, KCNH2, PRKAG2, MYH11
Column: 12883_2025_4354_MOESM8_ESM.pdf-11-TTN

Genes (7): TPM1, SMAD3, TTR, KCNQ1, MYH7, BRCA2, PTEN
Column: 12883_2025_4354_MOESM8_ESM.pdf-11-BMPR1A

Genes (7): RB1, SMAD4, CACNA1S, CALM1, TSC1, MYL2, LDLR
Column: 12883_2025_4354_MOESM8_ESM.pdf-11-ACTA2

Genes (7): MYL3, RET, CALM2, COL3A1, TSC2, STK11, LMNA
Column: 12883_2025_4354_MOESM8_ESM.pdf-11-MLH1

Genes (7): DSC2, CALM3, MEN1, NF2, TGFBR1, VHL, RYR1
Column: 12883_2025_4354_MOESM8_ESM.pdf-11-SDHAF2

Paper: PMC12345077
